Paper: PMC9956165
Gene lists read by software from the paper's tables and supplementary files (Rummagene). Names were converted to human gene symbols, whatever the organism studied; row order is not kept.

Column: gels-09-00130.nxml--Formulations
Caption: between the vertices (ABC). The layout of the simplex lattice design is shown in **Table 5**  Design matrix of simplex lattice design with coded and uncoded valuesDill Oil (X1)F1F2F3F4F5F6F7
Genes (5): ATP5PF, F2, F3, F5, F7
